Source: Rummagene, which extracts columns of genes from supplementary tables. Genes are given as human symbols even where the study used another organism, and not in the table's order.

Genes (1319): COL4A3, INSC, RPS14, RABGGTB, FAM120C, SELENOT, NXT2, ATP2A1, MLLT3, DNAAF9, HK1, FBN3, GREM1, MYBL1, SEMA6A, SHH, STOX1, PHF13, AAR2, DGCR2, RUNX2, CLASP1, SH3PXD2A, SLC9A2, MAP2K3, C3, CSNK1A1, NKX6-1, MAP1LC3A, FOXB1, TAF2, TBC1D25, EPC1, GID4, SMAD1, C10orf105, TLE4, BOP1, ATP6V0B, XPOT, HSPA1A, LOX, MRPS22, PLOD3, LIMD2, NR2E1, TLE1, SULF1, RS1, RAB29, PRXL2A, PEX1, MBTD1, LGMN, BTRC, RGS3, DOK4, VPS54, MRPL43, SCYL2, RARB, CIZ1, PACS2, FGFRL1, SLC25A27, TSPAN5, SUCLG2, MYCN, ATP6V1B2, IDH3A, FMNL2, CDH2, NDUFA13, CFAP65, TYW5, VCAN, ATXN2, R3HDM2, CCT6A, WDR41, KDM1A, ERH, CACHD1, CFAP20, BTF3L4, BBS1, PLXNA1, PABPC4, DDX27, VNN2, PFKFB3, RAPGEF2, IGDCC3, ARSD, ZNF385D, B3GALT6, ATXN7L1, PKNOX2, EIF3B, SMARCA2, LAMB1, MAPK6, ITGB1, RUNX1T1, RBFOX1, SUPT16H, RBM25, PRB2, ASL, MYLIP, GIT2, PDE12, GTPBP6, MOSPD1, RBM4B, HDAC3, ARHGAP15, BCAN, OTOR, AP1M1, ROBO2, ZFP90, FBXO30, RPLP0, SPSB4, PFKFB1, SHMT1, TCF7L2, HDAC1, RFX4, FOLR1, LSM3, LRP8, PUM2, TECTA, TOE1, CASKIN1, MRPL35, POLR3H, MUSTN1, AMMECR1, POLR2E, GTF3C6, ADCY9, FTCD, NFIA, TOP3B, TNS1, MRPL27, RBM34, LYPD6, SUFU, ADAMTS12, RHOB, C19orf47, MRPL46, BRINP1, MESD, AP5S1, ELF1, FANCB, NAP1L4, GUCA1B, TONSL, EIF4A2, DHX30, RPS6, ABT1, WDR4, SSC5D, AKAP6, ADAM10, DTX1, NEFH, ZNF385B, ENTREP2, BMS1, ZNF518A, WLS, ELK3, CREB1, WDR33, GNPTG, ARAP2, PELI1, CNOT1, FBXO33, EXOC5, TGM2, MAP1LC3C, CCT4, ROCK2, WFDC3, ZNF106, KANK1, PPOX, FZD2, ZNF207, MKRN1, ZNF414, COQ5, PHF5A, AMBRA1, WDR74, FRMD1, CCNB2, EIF3A, NLK, CHKA, ZNF573, COL2A1, ZSCAN10, NAGLU, VIM, HPS6, ANP32B, TLK2, SLC35A2, NUDT21, NUP54, MYADML2, SF3B6, CTNNB1, DDX17, DDX31, RIOX2, TEX14, HPRT1, TM4SF4, EMC8, SPEG, ZBTB2, PLPP2, SERPINF1, ARL5B, PSIP1, ERGIC2, ZNHIT3, AK6, GEMIN8, GTSF1, RPS11, CTSC, EED, ANAPC10, ST3GAL5, NAPRT, CBS, ABCC5, ZDHHC4, PPP4C, CIMAP1A, GBP2, TBL3, TDRD15, ARHGAP6, PRKAA2, CKS1B, GATA2, FUS, DMTF1, RRP12, HNRNPR, EIF4E2, TULP4, MAN1A2, IGF2BP3, GAS7, NHP2, DDX24, PEX3, NAA16, LRRC8C, DYRK2, LIPM, XPO5, DNAJA2, CNTNAP2, DLL1, TIAL1, FN3K, FBXL17, MANBA, B3GNT9, CPA6, ZFAT, RAB34, PARN, PRRX1, P2RY1, GRPR, ATP1B3, UBE2R2, PYGL, VAPB, ADAR, GNRHR, NQO1, CUL4B, MYCBP, INSR, KDR, EXTL3, PLXNA2, EPHB2, EIF5, PBDC1, ARHGAP35, PPM1G, DDX56, ROMO1, IFI44L, SRRT, SETD1A, RBFOX3, NFS1, BCAR1, MAST2, TGM1, SRP72, GABRA3, CRKL, SDK2, GPAM, SMYD3, FOXA2, LSM8, E2F4, UBE2W, SCX, TBC1D1, OCLN, RIMKLB, PRKG1, EGFL6, RPL3, GABPB1, MTUS1, TNFAIP6, KIF2A, SALL1, GAS2L1, FGF8, FAT1, TRIM55, PXYLP1, DRC11, PLCH2, NAA30, PTP4A2, PRORP, TIMM22, E2F7, PISD, DPH2, PHYH, BICRA, ANKRD1, STX1B, MTERF1, TOMM70, CDC42EP5, NOVA1, E2F3, NUDCD2, MRPS25, RSL1D1, IFT38, GIN1, RSF1, TRMT13, PAXIP1, NAXD, GPS2, MBD5, TMED7, PPP2CA, KAT5, GTPBP4, EIF3M, MARK3, TNPO3, YAF2, TASOR2, EBF3, CERCAM, DTWD2, HNRNPD, MBTPS1, HAL, DUSP8, GOT1, RNF224, MTA1, MFSD12, PDCD2L, FKBP9, WDR82, MPPED2, GCNA, LRRN2, ZNF625, KRR1, LIN52, SNX21, HOXB1, TCF4, TP63, IVNS1ABP, MRC2, PSPC1, TRIM54, KIF6, MIB1, CYYR1, KLHL29, XPA, FIP1L1, KRI1, UTP15, CNBD2, KDM3B, MSR1, HNRNPK, ZNF512, MIS18BP1, MPHOSPH10, BRD4, ABCC1, INSIG2, FBXW4, SAMD4A, TMEM209, FOXC1, TRPC4AP, PLEKHA6, CDC25A, COL3A1, WNK1, CNPY2, RBM33, COL1A1, TRNAU1AP, BRPF1, LRTM2, ELP3, PRKAR1A, CHD4, PPIG, NOP53, MCPH1, SAV1, HUS1, KALRN, RAD54B, ZBTB35, API5, UTP6, HES1, TRMT44, WDR3, LIG3, PPP3R1, PLRG1, DLG2, ALOX5AP, MAPKAPK2, NDUFA2, SSB, CUL2, BTBD2, RCHY1, EIF3D, MECR, RAP2A, ABHD5, BLTP1, SRF, TRMT6, RSPRY1, ATF2, LARP4, DCUN1D5, ZDHHC14, EIF4H, KLC1, MYO7A, PABIR2, HNRNPH2, BCDIN3D, HSP90AA1, SIX4, HNF1B, OAT, LEMD3, NELFCD, PITRM1, NUMBL, DIAPH2, TESK1, MEX3C, PIP4K2B, DDX52, ELOC, GEMIN7, PARS2, KLF15, PCBP3, WDR46, PPWD1, AK7, EXOSC7, PGM3, CRLS1, SLC6A19, ALDH1A1, FYCO1, ADAT1, HABP2, NAV2, USP48, HS6ST2, KCTD3, RHEB, DHX8, SLC25A13, ZNF596, KCNK10, SFRP1, ADCY3, TSEN2, GPR137C, KLF12, ANOS1, GNS, RAD21, MAPK8IP1, MAZ, PYGO1, CCDC32, MRPL57, RHOT1, NFATC2IP, ZNF800, JAG1, SPIRE1, DIS3, MUC5B, RPL32, CACYBP, ADGRA2, TSC1, SLC16A1, TMUB2, LSM1, U2AF1, PPP4R3A, QRICH1, CDC42EP2, GSPT1, ATR, RECQL4, ZP3, MBD2, ABCB1, NCOA5, KIAA0232, TRRAP, DRG2, OPA1, XRCC1, BOLL, DPY19L1, MAL2, CARM1, SULF2, LARP4B, ZEB1, EIF2AK3, SENP1, FN1, NRBP1, PRDM14, STK17B, KANSL2, BYSL, PHAX, NTF3, FERMT2, EEIG2, ZMYND19, TOR2A, SERPINB4, RAB12, DDX39B, TFDP1, NSUN4, NATD1, RRP15, SS18L1, TCIRG1, MMP15, COLEC12, CYLC2, CLVS2, MRPS30, COX5B, TRIP13, SLC25A4, KDM5C, SALL3, NCEH1, DCPS, EXD2, COPA, INTS9, TLX1, FLRT3, NTN1, CYP26A1, MIF4GD, KLF7, RPL4, RBM46, RPTOR, POLDIP2, MEX3A, DVL3, CDK6, RHOBTB1, MSH6, CADPS, PFKP, DKC1, PWP1, PARVB, SGSH, AFG2B, ARL4A, MLH3, SRSF11, SNRPD2, DCLRE1B, RFWD3, ENTPD2, POLG, NOP14, HNF1A, CCDC97, STARD3NL, PIGQ, RHOU, SYT4, RBM22, ZBTB46, ACP6, DDX47, BRWD1, OIT3, GTPBP1, FRMD3, C2CD5, SLC7A9, SMCR8, RAB33B, VEZF1, USP37, INTS14, ARID5B, CDC23, PWWP2B, EYA1, CLPX, RPL13A, ARHGAP8, DGKD, SHISA4, SP8, CSTF3, CLDN3, RNF26, CFAP144, NDUFA7, RCC1, FGFR1OP2, EYA4, ACTL6A, ZNF837, ZC3H7B, ALG3, MTFP1, SLC12A2, TIMM23B, FBXL14, AACS, FTSJ3, RRP36, FDFT1, TBCD, YOD1, UTP25, SMG8, PTCD2, LARS2, UBE2O, RTRAF, CECR2, CA10, ARRB1, ACVR2A, USP24, PSME3, MAP3K9, EPHB3, RPL15, PITPNB, GDPD5, SSBP2, TBC1D20, MRPL50, SMARCB1, UTP20, DICER1, NUP205, MYLK3, KLHL12, IPO11, PACC1, TMEM214, TRIM71, KHDRBS3, SIRT2, SEC24B, ABCC2, CLCN3, MTREX, NCDN, FAM3C, PKD1L1, GABARAPL2, KCNJ12, SOCS4, POLR1C, SIX3, NKX2-1, SOX17, PDP1, PLEC, CFAP47, KIF5C, RPS27L, SLC8B1, ANXA2, CD36, NGFR, USP54, MED20, MCUR1, ENPP7, MRPL38, PBRM1, ITPKC, GEMIN4, TNIK, CTR9, TIA1, XRN2, CPAP, ABHD2, MGAT5, CDC5L, OLFM4, RGS9, ROCK1, ODC1, ATP6V1F, GATA6, PTPRG, ALDH8A1, TTN, GGH, ZNF135, RDH8, MEIS2, TSR2, SMTNL1, CHRAC1, NCSTN, ARIH2, DIAPH1, SNN, MRPL22, CTCF, SRSF1, HCFC1, ZNF148, YAP1, HMBOX1, FMN2, PARP2, STX10, CSNK2A1, ALOX5, UBE2E3, RFTN2, IPO8, ZKSCAN4, MGAT5B, IMPDH1, ACSL6, SMN1, RNFT2, RPL5, RRAGA, INKA2, IGF2BP2, ZNF107, GPX4, CRISPLD1, ARMC1, ACVR1, THUMPD3, GRM1, TMEM132E, SFRP5, PHF10, SASH1, NOP2, RREB1, PCNX1, NOL11, CPNE3, KDM5D, C1orf21, MTOR, SRSF6, XPO7, IMP4, TGFBI, CCDC33, FOXO3, DCUN1D3, ELL2, PINX1, BEST2, CRAT, PPM1B, PRRC2C, EXOSC10, CHRNA10, NUAK1, PRMT5, FRY, POLR2A, MIPEP, BDKRB1, TGFBR3, MRPL21, TNKS2, ALS2, SMOC2, PWP2, RECK, TWIST1, CLNS1A, GATAD2A, LTN1, ATM, DNAJC13, MACROH2A1, GDF10, KCTD10, TOMM40, CLU, COL13A1, ACACA, USP3, POLR2D, PRKCD, MNT, PDE6H, FLT3, ACTN1, IFT20, RALGAPB, PUS3, RAN, MLLT1, FUBP3, ANKRD10, METRN, BTG3, EIF3E, SLC39A6, FAAP24, SIPA1L2, EXOC7, CAD, SLC8A1, MICALL1, FHIP2A, TMX1, PTPN14, ZC3H7A, VPS37B, L2HGDH, THOC2, MRC1, ME2, XTBD1, RAB20, EEF1A1, ZNF16, DIDO1, TRAF2, HUWE1, SLC4A10, WDR36, RNASEH1, PPARGC1A, IPO7, POLA2, ORC3, PPM1E, DRC9, SURF4, DHX36, SMTN, USP49, PHEX, UBE2E1, RPE, ZNHIT1, ARHGEF3, ZC3H14, CCNT2, CUTC, NMD3, GID8, NR2C2, GATAD1, RLF, USP7, POLRMT, MACF1, ENC1, SF3A1, TP53RK, LIN37, ZBTB18, GUCA1A, RUNX1, DNAL4, RPL3L, CTNND2, RBM26, CBFA2T3, RMDN1, WNT11, RBL2, ARAP1, NAB2, KIF9, UGDH, TMCO1, MEIS1, SHD, CACNA2D2, RPS20, TADA2A, MAP3K1, MMP21, ESR2, LONRF1, KBTBD2, GET4, KLHL2, MDN1, STK17A, CISD1, SLC26A6, MRS2, CLP1, MAGOHB, GGA1, COL22A1, MINK1, COL11A1, KBTBD12, EIF5A, SLC35F1, RPL7, CIAO2A, TEX10, DPF2, CPSF1, MYL4, CDCA4, RGMA, UBE2C, FANCI, USP36, NAA10, TBATA, TDRD6, RPL7L1, NME6, DOHH, SMTNL2, SRSF3, ABCE1, HNRNPL, MTIF3, GAREM1, STOX2, POLR3B, H3-3A, CHAT, BCL10, DDX10, GNL2, NPR2, CDK12, CELSR1, RGS16, PRPS1, FNDC3A, BMI1, ANGPT2, DHX16, PALLD, SLC20A2, PHACTR1, MBNL3, UVRAG, WBP11, HS2ST1, SARS2, LRRC10B, MIPOL1, EXOSC8, ZP4, GLUD1, PDIA5, PGM1, TOP2A, AXIN1, SCLT1, RRP8, SLC7A2, RFX7, LAMB2, FAM199X, POLR2H, SEMA5B, SGCG, RND2, POLR3E, PIAS1, TRMT10C, ATP13A4, CPSF6, COL21A1, NAA50, SMCHD1, RPUSD2, KMT2C, HOXC9, OLFML2B, ST6GALNAC2, KMT5B, MID1, GAREM2, NCOA1, PTK7, EXOSC9, ZNF706, VPS33A, TMEM68, MCM3AP, TNNC2, ANGPTL2, SUN1, G2E3, TPBGL, MEAK7, CELSR2, PTGER2, DPYS, PFKM, EXT2, CERKL, UNC50, ZNF77, CACNG2, NECAB1, NSUN2, LPGAT1, ANKFY1, TSPAN1, CLSTN2, PTRHD1, SRRM1, UBE2D2, ZMYND11, GBP7, RAB2A, NOP9, ACCS, MYO10, RMI1, RARG, AGXT, SCAF4, PDXK, PPFIBP2, WAC, FRMD4A, SALL2, JAK2, ATIC, HSPA12A, WDR89, SRSF7, TSPAN15, CYP2U1, USP22, ZNF124, MIDEAS, FAM32A, SHROOM2, DMBT1, ZFYVE26, EEFSEC, CABIN1, HBEGF, RBCK1, FZD8, HASPIN, BAX, CACNA1S, PRMT2IP, VWA7, DGKG, KATNAL1, MCRS1, ABR, FZD4, KLHL5, SBF1, MTX3, RANBP2, SLC7A5, PRDM9, TBPL1, NACA, OTUB1, COA8, NDUFA6, SSTR5, CDCA7L, SIRT5, RPS16, PNO1, FAM120A, RBM39, PWWP2A, C9orf85, SLC5A11, ZNF383, SLC25A22, TSPAN18, RRM2, ORC1, RIOK3, NSUN5, PAK1IP1, WDR26, EIF1B, RPL35, SIRAL1, NOA1, ARFIP2, TMEM163, SLC16A8, MAP4K4, INTS3, STAT1, PPP1R8, CCDC175, PDCD11, ENTPD3, NXF1, C9orf72, SOX11, SLC19A3, SAP18, ZP2, PTPRF, PBX1, SIRT3, CYRIB, GCN1, RINT1, PIK3C2A, PURA, RBM24, PROS1, BUB3, NTN3, RAB40C, CEP97, DNAJC21, RPL10A, SLC5A5, UBE2Q2, OXLD1, SCN3A, HELQ, TDRD9, SPOUT1, STK11IP, NSD1, MALSU1, ST6GAL1, DNAL1, KL, PTPRK, PUM1, GMPS, KCNJ4, ARL1, ITGB5, PTP4A1, PIGH, SLC12A3, RASAL2, RAI1, H2AZ2, ARG2, PABPC1, GRK5, ARHGAP24, B3GNT3, DENND4A, EML1, PRICKLE2, TDRD1, GRIP2, YWHAG, DHRS3, MEP1B, EIF4E, MAP3K4, VPS45, HDX, RPL17, SLC66A1, FAM135A, PMS2, MATN1, ARID2, STOML2, USP20, ZNF839, CCDC59, PSMD8, LRP6, UBE2I, SNRPA, GNL3L, DDX18, ZNHIT6, ARL14EP, EIF2S3, PGLS, DDX23, NAP1L1, SF3B2, DNAJA1, ORC4, EDA, AGAP1, HMOX2, SLC10A1, PPP2R1A, SLC7A7, RRAGC, MRPS2, CNOT2, ARRB2, TMEM86A, EIF3F, SUPT7L, FAM53A, MET, SLC6A11, GLS, ACVR2B, MTR, RBM15, POLR1B, TKFC, SMARCD1, ANAPC1, SSBP1, KAT2B, ATAD5, RBMS3, CDC27, MRPL4, SLC4A2, HTR1B, MYH7, CPSF3, ZNF782, WNT7A, WDR83, DNMT3A
Column: 41467_2019_12687_MOESM2_ESM.xlsx-DESeq2_T21vT18_downregulated-geneID
Caption: Supplementary Dataset 1

Genes (1763): LYPLA1, CEP112, STX17, DHRS1, ZNF474, LBR, CDC42EP5, MSMO1, CASKIN2, CYSLTR1, MYO1B, ATP10A, PARP9, TMEM243, KRT9, TM9SF1, IVD, CEBPB, ST6GALNAC2, RALA, PRUNE2, ARB2A, MACROD2, CADM1, RAB11FIP2, GSX2, AACS, SYTL1, ACSBG2, TTC28, EML1, TBC1D24, AGRN, MAPK12, TFCP2L1, DAAM2, SLC75A1, SGK1, FA2H, C1R, CLPX, CTXN3, SORCS2, PAQR4, PCBP3, ADCY5, EGFLAM, KIF6, CHP1, WNT6, LRP1, FGD6, CYB561, RTKN2, CAPN3, KLF12, BRI3, PPP1R9A, HERC2, DCLK3, TXNDC5, SAMD5, IKBKB, NFATC1, RSPO3, LAMA3, SGSM3, LTBP2, OLFM4, P4HB, STX12, NHERF2, RNF103, ATP5ME, SLIT1, PDCD6, CPT1A, MELTF, ADGRD2, DPP4, TFE3, DYNC1H1, ZFYVE21, NKAIN2, GOLGA6L22, PFKP, LAMA5, PTRH1, KLF2, NXPE3, OS9, CACNB4, TUBB4B, PRRC1, DENND2B, COL21A1, PLXNB1, SRSF5, RIGI, CYBA, SEC13, SEMA5B, CUL9, WAS, TEKT3, TPM4, EXOC3, ZNF516, SLC35B3, TEX264, BAIAP3, OGFR, SLC4A4, PDE10A, CDON, QPCT, ALDH1L2, DAZAP2, ARFGEF3, TEAD4, SERINC3, ACKR5, MYBPC3, MEF2B, HTR5A, B4GALT2, IGFBP3, ALDH18A1, STS, SCAMP1, PRTG, MOB2, ARHGDIA, ELAPOR2, VPS33A, NIBAN2, OBSCN, KIAA1549L, NEFM, ZFHX4, FMNL3, NDUFV2, FOCAD, DPEP1, VPS50, ZEB2, CNGA3, LIPM, BAIAP2, NDUFA7, ACO2, CD109, MBD2, JAK2, MSANTD1, ODC1, MIDEAS, ZDHHC4, GSKIP, IGSF10, CNNM2, MFSD6, IRAG2, POU4F2, TMEM43, ASIC1, ANGPTL5, PLEKHG4B, DNAH3, ADCY8, MYCN, SH3PXD2B, ABCF3, RRAS2, PPP2R3B, CAMTA1, EFHD2, SULT6B1, CDH2, LMNB1, MCTP1, CACNG2, TEX9, LRRC18, DMBX1, ADAM19, MYO1D, DSP, FGL2, SLC6A8, LMO7, PSMG3, COA1, SLC24A4, FRAS1, NEUROD1, AGL, SV2A, PTPDC1, TRPC4, ACOX1, TTC27, SHE, SNX6, RAB32, RERG, SYT13, TACR3, ARF3, MRPS30, TM9SF3, BHLHE40, CRY1, STX11, CAP1, TRIM67, MUC2, GLRX, DOCK3, HSDL1, PPP2R3A, PARP14, ZNF469, MYL6, GOLT1B, SYT14, IMPA1, SETD9, VIT, TMPRSS15, FRMD3, ATP2A2, PRKCA, IRX2, PDE7A, ZNF700, CPO, MDGA2, BBX, COG2, GLRA2, GMPR2, NID1, PACC1, CDK17, CFAP36, PRRG4, MAPKAPK2, SHANK2, SHROOM2, ABCG2, KIF5C, EPB41L5, ECE1, NOVA1, TEAD1, QDPR, DYNC2H1, SYT1, STX5, GOPC, WFDC3, FOXP1, ETFRF1, BTBD10, IL16, RAPSN, SIRT2, HGF, NTF3, RET, ERBB4, SCN3B, HK2, TRIM8, TSPEAR, USO1, PTPRO, XRN2, REL, DERL1, QSOX1, POLR2A, GIN1, MUC1, CFAP43, ACOT9, GALNT10, SNX18, CXCR3, DDOST, PARP1, RTN4R, DSPP, MMP2, USP36, SLC16A6, ITGA5, SFRP5, ACE2, TTPAL, FGD4, MARVELD3, ITGA9, SVEP1, CPSF3, RAB2A, ITGA2, KLC1, PPP1R10, CHMP3, PLBD1, RHBDF2, NHLRC3, SLC22A7, SGK3, EXT1, PTTG1IP, MYO6, FHL2, BCAM, ENTPD5, TNF, SASS6, COL4A5, NAGLU, RAB3GAP2, NFATC2IP, TPM1, COL4A6, PLCXD1, PKD2L1, ACP6, BACC1, TRIM25, LASP1, ANKH, ENTREP2, DHPS, EHD3, CYP26C1, ITIH3, TECPR1, CLINT1, SGSH, RIPK1, CAV1, PLPPR1, PELI2, ZBTB16, TMEM45B, PDLIM1, CACNA1G, ATOSB, DCX, RAB5A, TLN2, PYGL, GSR, MIER1, KLF6, GABARAPL2, ASPA, ARPC4, SERPIND1, AIMP1, SLC5A7, UFL1, ZNF628, PPM1L, KCNJ3, ABCC9, ZDHHC6, ARHGAP8, TMPPE, PDRG1, MEMO1, ZCCHC3, PARP6, NBAS, TPRG1L, DSC1, EIF2S3, PXDN, NMI, TMX1, ADAP1, FBXO10, TPP1, MAP3K7, OLIG2, PCDH9, FBXL4, STXBP5, CSPG4, ZFPL1, YPEL1, LBP, SRPRA, DPAGT1, HSD17B10, CIT, RSPH3, FERMT2, ARID5A, GFPT1, FLNB, POC5, TSC22D1, CD82, RAPGEF2, TRIO, HID1, NFRKB, ZDHHC17, GOLPH3, KLC4, EBF3, TNR, GRM7, NLGN1, GUCD1, LMF1, PLIN3, COQ10B, MDH2, EPS8, MYZAP, MARCO, SSBP2, ARHGAP15, IFI44L, ABRACL, EDNRA, MEGF8, AHR, NELL1, ARF4, ASAP2, SLC6A3, THBS3, GSTZ1, PKIA, PLEKHG1, OGA, P2RX4, FRMD4B, ACSL3, ADAMTS14, RIN2, TRPM5, SMIM11, GFRA2, ADGRV1, IGFLR1, SHMT2, DCP1B, GSTM1, MMP21, HEXD, WNT3, STUB1, CCDC152, LRP2, RGS12, AP2S1, AASS, FBXO32, LINGO1, PIR, HINT1, CPXM2, NEK5, GALNT13, HSD17B8, ZAN, USP8, RBM25, LARP4, SIAE, ACO1, SOX10, HEXIM1, ADD1, HECTD3, IL6ST, GRAMD1B, SPAG17, CRTAP, TRIM65, APMAP, SOX6, WDFY3, STX16, PLOD2, RAPGEF1, FRMD4A, FZD6, EPDR1, ARRB2, GRB14, RAPGEF6, PREP, IL12B, TMEM59L, CHMP1A, PSMC5, EFHC1, MDM2, SPATA20, REEP5, KIF3A, HAO1, CARD11, RAB1A, MCAM, GDPD1, ARPP19, NOS1AP, ATP1A2, NET1, ARHGEF4, MOB1B, P2RY4, SMARCA5, FANCC, LRRC9, PIGB, CNN3, MATCAP1, SMOX, VWDE, GALNT3, MYO15A, PYCR1, SLC30A1, TNS1, NPEPPS, XDH, ABCC2, CCDC127, KSR2, PAX6, AMOTL2, RASSF8, CACNA1D, ADAM10, SLC2A11, TANC2, FAR1, DMD, TFPI2, PAPPA, VASH2, CFAP70, ANTKMT, MYT1L, SCPEP1, PRSS12, CHRNA10, RGN, SV2C, MGAT5, ITPRID2, KCNB1, CBR1, PPT1, MFAP3L, FAXC, DSC2, DOCK7, GALNT9, SLC5A11, CYP1A1, SPTAN1, UNC93B1, TTC13, MUC5AC, INKA2, FKBP15, SLC45A3, DSCAM, ZNF729, CSPG5, TNS2, ASRGL1, LNX2, TJP2, HTR4, CHST10, STAC, TEP1, FKBP3, SMCO4, CFAP54, TRAF3, TPI1, ZSWIM6, CYFIP2, CETN3, COLGALT1, FAM47E, SRMS, CDS2, NIPAL2, SLCO1B3, RHBDF1, GRIA2, PTPN4, DTD1, HOGA1, KLHL14, MAP2K2, DNAH5, OPLAH, CFAP74, YWHAE, CLPS, SKIC8, MAP3K2, UNC13C, SEC23IP, PRDM12, MIEN1, PSAP, MMP17, RAB14, ARL2, TMEM120A, CEP290, CDC42BPB, SURF1, TMEM181, SSH2, FLVCR2, SDCBP, LOXL3, CYP51A1, MACF1, DHRS12, ZNF385B, RAB30, RFLNA, METRN, ARID3A, CSTB, SLC24A1, SEMA3D, RBM4, CASD1, GLOD4, PDIA5, IRX5, ATP6V1H, TMEM134, FRMD1, EPB41L4A, SLC16A7, IL17B, SRGAP1, ENO1, EVPL, DIAPH1, ST8SIA6, NRCAM, ACLY, CYTH2, AXL, RND2, ARL4A, NGFR, PHYH, DDT, LGALS3, PCSK2, OPN3, IDNK, SLC16A4, COL6A3, TUB, PEX5, GBE1, ATP2B1, BLOC1S1, ADAM17, ASMTL, PSMB2, TFAP2B, NSMF, KAT5, CEP170, PSMA3, GPD2, GATD3, LRRTM3, TNIP3, GBX1, CD63, MCM3AP, SMAD6, RAB23, SNX17, RENBP, THSD4, FGG, SULT2B1, EXOSC10, LMX1B, SHANK1, SGCG, VPS13A, UBE2A, CCS, FBXL18, DENND11, STRADA, AQP4, RAB3C, UPK3A, GBP2, FOS, RELL1, DDR1, NDUFA2, TIMP3, YY1, SNTB1, RBKS, CLVS2, ARPC1A, TBC1D2B, RIPOR1, SH3GLB1, MAB21L4, FEM1B, CASP9, ADCY1, SACK1G, ELF1, ZC3H13, ADHFE1, PRDM15, COL15A1, IQCH, MAPKBP1, CYP8B1, PPM1K, CDC42EP4, PLCB1, TSLIG1, NUCB2, PCNT, ASPSCR1, STAMBP, NTPCR, DYNC2I1, PPP1R42, PLCL2, TXNDC12, SYT10, PRORP, NTRK2, BLNK, VPS37B, ARFIP2, CNTN2, SULF1, ELF2, RASSF2, ZNF608, TRIB2, COL6A2, KIF13A, SPECC1, ID2, SAMD4A, ENC1, INPP5F, TPD52, MET, BRI3BP, DTNB, COL5A1, P2RY1, RETN, SCGN, PALS1, MSX2, UCHL3, IARS1, TIMP2, CNBD2, PTPRS, FADS6, RHOU, NHLRC2, CFAP99, NIPA2, RHPN2, DCLK1, PPP1R13B, CGN, CLPB, LRRK2, PIK3CG, SMTNL1, SCN1B, UGP2, MPZL2, CORO7, HMCN1, ADGRL2, CCN4, SLC25A1, AKAP9, RAB13, DNMT1, NMNAT2, SYP, RUSC2, MGAT4C, BDH1, NLRP12, SPO11, CPE, PRKCSH, PGM3, TGFB2, ATP2B4, RPE65, B3GNT7, CTNNB1, IL13RA2, FBXL7, ARHGEF26, MDH1B, RALGAPA1, PADI4, FAIM2, HDAC4, RABAC1, PNP, TNFRSF14, MYLK, CALB2, PRR16, TTC38, CELF2, CHST5, RARB, CYTH1, ETV6, WDR11, ADGRB1, IRF8, PARP4, DBNL, OSBPL5, SHPRH, MAN2A1, SLC35A2, CCDC47, CLDN9, GNAI2, CCN6, DGKQ, SERPINB1, KRT8, LRIG3, HSP90B1, TRAPPC10, LRP12, KCNK1, PBLD, FLNC, PAX5, PLEK, PRAF2, GCLC, CALD1, SYT9, ANKRD46, ZFHX2, KDELR2, PIK3R5, COL2A1, TRAPPC1, GRID1, HNRNPH2, MYO1E, ARPIN, SH3BP5L, LRAT, SIX4, ANXA4, HES1, CCPG1, MFF, FAM184A, GNG13, ZNF574, NBEAL1, MYO5B, TGFBR1, MTMR3, CDK5R1, SARDH, TCN1, NPR1, NPAS2, PHPT1, SNCG, WARS1, CARMIL1, SCHIP1, UNK, ECE2, LMTK2, ATXN8, DUOXA1, TRIM29, RIPK2, SPTBN1, TBC1D5, DCHS1, PPP1R3E, TRHDE, NBL1, CPNE1, XRCC3, RHO, TMSB10, RAB5C, PGPEP1, PUDP, UPK1B, SAT1, IQGAP1, FBXL14, GRHL2, AGAP1, ACSL6, DAPK3, NT5C1A, MMP13, PLA2G4A, CADPS, ANGPTL2, USP38, GGA1, MEGF6, EDNRB, KANK1, CTNNAL1, RASGRP3, DHDDS, ODAD2, MAPRE3, EVI5L, NRBF2, LHFPL5, SULT1B1, SEMA5A, PRAG1, KIF1A, AGR3, PDIA6, ATRIP, PIGW, VGLL4, HHIP, CPNE8, CCDC32, ADAM9, CERS2, SREBF2, C1orf115, ELK3, TMTC2, TBK1, GPR155, PLEC, LRATD2, FBLN1, AMPH, OAT, GNAO1, GALNT14, PIGU, IQSEC2, TBC1D13, DAGLB, HCK, MPC1, STOM, DOT1L, JUN, TAB3, SFRP2, ADA2, ABCC1, RIMS2, LAPTM4A, ADAMTS3, S100A1, LCP1, EHF, TM7SF2, JAG1, TFCP2, HIGD1A, PAPSS2, DISP1, SOSTDC1, HDAC10, CTSZ, ARL5B, ZBTB35, PPP3CA, GLS, CTSA, MEIOB, CMTM7, TRAK1, GAS7, GOLGA2, KLHDC9, PRDM9, CTSL, SYTL3, ARHGAP18, HPDL, OSBPL6, AGTPBP1, UQCRC2, TRIM9, ZFHX3, ANKMY1, APPL1, FTH1, PCDH18, CCHCR1, NOS3, INSM1, RORB, ANXA5, ARMC8, GALNTL6, BMP4, CEP120, COL14A1, ALG5, PC, ZW10, OLFM1, DHRS9, SGMS1, SEC23B, COL1A1, FMNL2, SLC9D1, DCLK2, BAHD1, MTSS2, RNFT2, DAG1, COMP, SLC27A6, GPCPD1, STRIP1, SCRT1, SETD1A, CCDC50, GPRC5C, GLT8D1, PRDM8, ASH1L, PDIA3, TRPC5, RPH3AL, DMBT1, PNPLA8, SDR16C5, ARPC2, TSPAN15, POT1, SLC38A3, RUNX2, ABCC8, CLCN3, PPP1R3A, ZDHHC12, PIPOX, MOXD1, PARP3, MYO18A, XKR6, COL12A1, SLC67A2, DNAJB11, SIGLEC15, ANKFN1, LMBR1, ST8SIA1, UNC5C, COL5A2, BPI, HERPUD1, SLC25A20, RAB18, GADD45B, NFASC, MAN1B1, P4HA1, NAB1, ELAVL2, DOCK1, ATP6V0A4, NCOA5, SNX9, SLIT3, ATP7A, MPDU1, TLX1, TMPRSS9, VASN, SAT2, FDPS, FBP1, FBXO16, TBC1D1, IST1, METTL27, CYRIB, HBEGF, GPR135, FNBP4, GDI1, FHOD3, KCNH2, SLC13A2, HOOK3, GOLGA3, GGT7, GPX2, PDCL3, HYI, PTPRA, ACBD3, VPS13B, ITGB5, RNF31, DOCK5, TBC1D10B, CRHBP, BMPER, CAPN9, AP2B1, MYH7, SEC23A, SLC37A3, ADAT1, SDK2, MCCC2, ZMYM1, GALNT1, DHRS7, CCNI, GSTT1, CCDC22, ABCC3, RBMS1, SPTLC2, MAOA, SORL1, MPHOSPH10, ELAVL3, AGXT2, BCO2, FAM221B, LHFPL3, LYVE1, SOD1, TICAM2, NEXN, SH3KBP1, BARHL2, FN1, GSN, MICAL3, VWA5A, GALNT12, EEA1, EXOC1, AGMAT, CLK2, TMEM38A, NFATC4, DDX39B, TCAF2, KLHL28, COPE, WNT1, OR56A4, ACSM3, GGT1, WNT9A, BCAT2, EPB41L3, ZSCAN10, SLC38A12, PRSS33, ARHGAP9, NRP1, MAL, SLC25A23, SDK1, B3GNT2, XPO7, PKP3, TSPAN12, ST13, ATF2, EPYC, LRRN1, CASP7, SLC37A2, ELAPOR1, CARS1, SAXO6, TMC5, ETS1, RIBC1, MAEL, DYNC2LI1, WDR1, SYNE1, CBFA2T3, CAPN5, NOXA1, SLC1A5, SERP2, ACADVL, MON2, CNTN1, ACTR3, CAPN8, IQSEC1, PTBP2, HLF, VPS41, SPART, RFFL, DYNC1LI1, TENT5A, RAB35, FAM89A, DNASE2, COL22A1, CSK, PDZD2, TMEM62, ZFPM1, MAL2, HEXB, SMPDL3A, ADRB1, MTLN, NACA, GOT1, SLC1A2, MYOF, RALGPS2, SSU72, TGFBR2, ANOS1, C7orf25, SYT2, COPA, POU3F3, COL3A1, PTGES3, PKM, ACOD1, SLC25A27, NTN4, CFAP61, OCRL, C1GALT1, GLRB, CNGB1, ADGRB3, WDR74, TNFRSF11B, CDH4, MSH2, PSMD8, LRRC17, ADORA2A, DNAJC3, ATP8A2, CPB1, SNIP1, CYFIP1, BAMBI, ETFB, PLEKHG4, DUOX1, JPH2, DNMBP, PARP15, UGT8, GTPBP1, FREM2, C11orf65, RAB15, PPP1R14C, CFAP263, PRADC1, SMARCB1, CLDN18, NPY1R, NECTIN1, GRIA4, CNTLN, RFX6, ASIC2, PDE1C, B4GALT6, TMX3, PRKAA2, MYO16, CLIC5, RFESD, DRC2, CNRIP1, ACSM5, ARAP2, OSR2, ITGB1BP1, NDUFA10, CPNE3, MYH10, NUDT14, DLC1, SDC1, PPP4R4, ATP5MC3, PRSS16, MEIS2, CAMK2D, SGCE, BOC, NAMPT, CA8, RNF13, MYOM2, LMCD1, CTTNBP2, ALOX5, CALML5, B3GNT6, ITGB3, RGS20, PHLDA3, NLRP10, KIT, MATN2, CACNA1I, EVA1A, ATP8A1, CXXC5, FHDC1, CRACR2A, USP2, ATF4, AMN, B3GNT3, SP9, GAB1, KLHL32, TOM1L1, ADGRF5, MRRF, SUSD1, TNK2, SLC5A6, NDUFB6, PDZD8, ARAP1, STAT5B, RNF122, TRPS1, OR52P1, TNS3, TMEM200A, CSRP1, PLPP5, MEIS1, HCN1, PAOX, SHISAL1, PADI1, PLBD2, EEPD1, HPCAL1, KCNK16, NEK10, SFMBT2, SIX1, ASH2L, AP2M1, MAN2B2, MANF, ITM2B, COL11A2, DRC4, PBDC1, KRTCAP2, MNX1, CEP350, PPFIA2, PADI2, DIP2C, TFF2, CAPN1, SNTG2, PPP1R16B, DNAH7, OLFM3, EIF2A, DAPP1, AP1M1, INTS14, AVPR2, INMT, CACNG3, PAX7, CYP27C1, TMEM164, DCDC2B, MYH11, ZNF318, MFRP, NFKBIE, PARP12, PPP3R1, KIF5B, TMEM47, TTLL5, SMAP2, KIFAP3, RSAD1, FER1L6, ANK2, RNF135, ARSD, AP3B1, HMX3, UBE2R2, CRAT, EFNA3, SLC16A8, TGFBI, SERPINH1, MUC5B, NSF, UMODL1, NMRK2, NEU2, RDX, ITGA7, GCLM, GHR, WDTC1, MYO9A, S100P, REEP1, GIT1, NUDT2, HSD17B14, CIMIP7, UBQLN1, NIBAN1, KIF3B, WTAP, ITGA10, ESRP2, DNMT3A, TUBE1, DUSP4, APH1A, MME, TMEM238, PALD1, DPY19L3, CFTR, NR4A1, IDH3A, PSMD12, GNG2, BICD2, CNTRL, PSMD2, PSMD13, CRELD1, SEMA6B, SQOR, LMNA, PRKCB, MX2, TM9SF4, RAPGEF4, NR2F1, URB2, MECP2, COL11A1, CRIM1, IL17D, EFHB, NRBP1, IGFALS, DPM1, FYB1, PPFIA1, BTG1, PDCD2, ANKFY1, RALBP1, CYP27B1, RSU1, CKM, TSG101, SPNS1, JAG2, TRAPPC9, DNASE1, IPO4, CHRNA1, SNX16, NSMCE2, PDGFC, IRF2BPL, PTPRN2, OSBPL2, SVIL, ERO1B, RGS7, RECK, MXRA5, SPARC, PSMC1, PRLH, PLCH2, CFL2, PLA1A, MGAT1, MYH14, DPYSL2, ABHD12, ITPR1, LMO3, ENAH, YTHDF2, SVOPL, BMP3, KANK3, PSD, ADAMTS7, RND1, RIMBP2, HRG, PITPNC1, SERPINF1, CMBL, SATB2, MKNK2, CRYBA2, XPNPEP2, CGNL1, ABHD3, ANKDD1A, TRPC1, CIB1, VPS4B, FSD2, ASMT, CAVIN2, GMFB, CNDP2, TECPR2, ZZEF1, SIL1, MATN1, MPRIP, SH3GL3, LHPP, MAN1A2, HIF1A, EPHX2, DNPEP, CNKSR3, EIF2B5, AP1AR, GFRA1, MAGI1, GBP7, TPD52L1, TRAF3IP2, BLTP1, BCAR1, GOLM2, PDLIM3, FAM8A1, BFSP1, PSMA5, RBM26, COPB2, TSHZ1, CALR, MCC, ZNF787, COQ9, WWC2, ACSL1, WNT7B, ACOX3, LRRN2, MYH3, PGD, KCNA4, SF3B1, NOS2, ANTXR1, MYH9, CRNKL1, COL28A1, HS3ST3A1, NCOA7, NPHS1, LGALS8, CHDH, APLF, KLHL31, RMDN1, PFN1, ESM1, WFS1, ITGB1, MCL1, RASD1, NUAK2, RRAGC, GAREM2, PCOLCE, VAC14, AMPD2, SIGIRR, PRKAR1A, SOX21, AP1S1, PLS3, TLCD1, SCIN, ANXA11, GGH, ADPGK, SEMA3F, ANLN, MANBA, CXCL8, ARCN1, SSUH2, DDHD1, MPDZ, CCN1, PHKB, BCL2L2, PDE2A, MYO10, ATP2B3, ACADM, RPS15, PSMA4, IYD, ITGA11, TBC1D30, GAS1, KIAA1217, PENK, NLGN4X, PITPNM2, PPP2R5E, LTC4S, SLC45A4, FGF9, SNAP25, MYH6, DST, AKR1A1, FKBP9, PRKACA, PTPRG, TMEM87A, IRF6, TREX1, PARVB, EFNB1, COMMD9, SLC24A3, SIK2, BOK, ANKRD13B, NLGN3, FAM3D, PREX2, SEC61G, SASH1, IGFBP7, TM9SF2, RAB27A, TTC21B, SLC35G1, TBCB, SLC13A1, TMCC2, PTGR1, NEDD4L, PTCHD1, RFC3, ZNF497, FBXL13, KHK, RNF11, RAB8B, EIF2B3, PI4KA, LARP1B, FSIP1, ST3GAL5, SLC39A3, C1QTNF5, TNNT2, RHOBTB1, TLN1, ARHGEF33, DUSP7, OARD1, AVIL, MATN3, HACD3, FLII, RND3, DOC2B, POLR3A, VAV3, PIK3AP1, ABLIM1, GORASP2, ANXA7, NDRG3, CAPZA2, POPDC1
Column: 41467_2019_12687_MOESM2_ESM.xlsx-DESeq2_T21vT18_upregulated-Unnamed_7
Caption: Supplementary Dataset 1

Paper: PMC6795873 (part 1 of 3)
